Paper: PMC11464751
Source: Rummagene, which extracts columns of genes from supplementary tables. Genes are given as human symbols even where the study used another organism, and not in the table's order.

Column: mmc2.docx-0-Gene_symbol
Genes (72): ACTG2 ARMCX3 ATP23 C12orf75 CCDC167 CDA CGA CHRNA9 CHST9 CKS2 CRTC2 CRTC3 DHRS4 DIRAS3 DNAJC15 EEF1A1 ERV3-1 FABP7 FKBP2 FMO1 FN3KRP GLIPR1 GPX2 GPX3 GSDMC GSTM2 GSTM4 GTF2A2 H2AC11 H3C10 H4C13 H4C6 HNRNPH1 IGFL4 INSIG2 KCNRG KIAA0040 KLK13 KYAT3 LRRC37B MICOS10 MPV17 MRPL40 MXRA7 NCAM2 NDUFV2 NLRP2 NSMF NT5DC2 PFN2 PIGB PLAAT3 POLB RAB5C RAMAC RASSF3 RBBP9 RFX7 RPL22 SAFB2 SEPTIN3 SERTAD4 TFAP2A TRAPPC1 TSR2 UBE2T UCP2 UQCC2 WFDC5 WIZ ZNF480 ZNF681

Column: mmc2.docx-0-Ensembl_Gene_ID
Genes (73): ACTG2 ARMCX3 ATP23 C12orf75 CCDC167 CDA CGA CHRNA9 CHST9 CKS2 CRTC2 CRTC3 DHRS4 DIRAS3 DNAJC15 EEF1A1 ERV3-1 FABP7 FKBP2 FMO1 FN3KRP GLIPR1 GPX2 GPX3 GSDMC GSTM2 GSTM4 GTF2A2 H2AC11 H3C10 H4C13 H4C16 H4C6 HNRNPH1 IGFL4 INSIG2 KCNRG KIAA0040 KLK13 KYAT3 LRRC37B MICOS10 MPV17 MRPL40 MXRA7 NCAM2 NDUFV2 NLRP2 NSMF NT5DC2 PFN2 PIGB PLAAT3 POLB RAB5C RAMAC RASSF3 RBBP9 RFX7 RPL22 SAFB2 SEPTIN3 SERTAD4 TFAP2A TRAPPC1 TSR2 UBE2T UCP2 UQCC2 WFDC5 WIZ ZNF480 ZNF681

Column: mmc2.docx-2-Gene_2
Genes (7): CDKN1A CGA FABP7 FKBP2 FMO1 GSTM4 NDUFV2
